Paper: PMC5704173
Gene lists read by software from the paper's tables and supplementary files (Rummagene). Names were converted to human gene symbols, whatever the organism studied; row order is not kept.

Column: cancers-09-00155.nxml--Protein_Target
Caption: in different sensor systems as well as a unique potential for a targeted therapy (**Table 3**)  Aptamers for lung cancer diagnostics and therapyNot determinedEGFRNCLTUBVIM, LMNACT methylated at position 73CLU H2BCTSDMUC1AXLNC L
Genes (6): AXL MUC1 EGFR TUB NUCLEOLIN CTSD
